Gene lists read by software from the paper's tables and supplementary files (Rummagene). Names were converted to human gene symbols, whatever the organism studied; row order is not kept.

Genes (5): FTH1, HSBP1, IREB2, SLC40A1, TFRC
Column: cs-138-cs20231184.nxml-Table_1-Gene_Human

Paper: PMC10899005
